Source: Rummagene, which extracts columns of genes from supplementary tables. Genes are given as human symbols even where the study used another organism, and not in the table's order.

Genes (20): ADH5, AKR1C1, CDK2, CYP2C8, GSTP1, HDAC8, HSD11B1, KIF11, MTAP, NR1H2, PGR, PPARD, PROCR, RBP4, RXRA, SEC14L2, SULT1E1, SULT2A1, TTPA, VDR
Column: 41598_2021_81026_MOESM1_ESM.xlsx-Protein_name_to_gene_IDs-Unnamed_4; 41598_2021_Article_81026.nxml--Gene_ID
Caption: DRAR-CPI produced 249 and 394 match targets respectively by using Z̕-score values (Supplementary Table **S1**)  Supplementary Information 1

Paper: PMC7810825
